Paper: PMC8158031
Gene lists read by software from the paper's tables and supplementary files (Rummagene). Names were converted to human gene symbols, whatever the organism studied; row order is not kept.

Column: KONI_10_1929726.nxml--Unnamed_1
Caption: peptides from the B8-3 minigene and synthesized each of them, which are summarized in **Table 2**  List of peptides checked for CTL inductiongenePTK7NUP214MAPK13KIF23MTHFD1LMYADMNID1KIAA1429PAQR7LIG3
Genes (10): NID1, VIRMA, LIG3, MAPK13, MYADM, KIF23, MTHFD1L, PTK7, PAQR7, NUP214
